Gene lists read by software from the paper's tables and supplementary files (Rummagene). Names were converted to human gene symbols, whatever the organism studied; row order is not kept.

Genes (9): RPS23, FAU, RPS27, RPS24, RPS25, RPS26, RPS29, RPS28, HTR1E
Column: pone.0207146.s002.xlsx-Healthy_controls-Subject_No
Caption: Information per subject.(XLSX)  Click here for additional data file

Paper: PMC6264476
